Paper: PMC11865698
Gene lists read by software from the paper's tables and supplementary files (Rummagene). Names were converted to human gene symbols, whatever the organism studied; row order is not kept.

Column: ART-77-322-s009.pdf-0-Gene
Genes (16): OAS2, BST2, IRF2, TICAM1, IRF9, OAS1, IFI30, STAT2, TAP1, SHB, ADAR, MX1, ISG15, TRAF3, IFI6, PML

Column: ART-77-322-s005.docx-0-GeneID; ART-77-322-s005.docx-0-Symbol
Genes (36): OTULINL, STXBP6, CACNG6, HOXB8, SLC16A10, CXCL6, SUGCT, DPEP1, TGM5, PLA2G10, MAP2K6, CAPSL, HECW2, CXCL1, ERBB4, DLL4, ZG16B, BCAS1, ATP1A3, KRTAP19-1, ANKRD2, GNG11, PPP1R36, MYO3B, HHIPL1, B3GAT2, NEB, ADGRF3, TREM2, CD164L2, CGNL1, IL7, GASK1B, TMPRSS7, THSD7B, COL10A1
